Paper: PMC7140478
Source: Rummagene, which extracts columns of genes from supplementary tables. Genes are given as human symbols even where the study used another organism, and not in the table's order.

Column: cells-09-00579.nxml--Unnamed_3
Caption: Cells mitigate the toxicity of heme in part by coordinating heme synthesis (see **Table 1**)  Conservation of heme homeostatic factors between yeast, worm and man✖PBGSHMBSUROSURODCPOXPPOXFECH?✔ABCC5vem-1GAPDH
Genes (9): ABCC5, ALAD, CPOX, FECH, GAPDH, HMBS, PPOX, UROD, UROS
